Source: Rummagene, which extracts columns of genes from supplementary tables. Genes are given as human symbols even where the study used another organism, and not in the table's order.

Genes (368): BICD1, BMP2, PKHD1, KIF4A, ALG13, TOP2A, TDRD9, TRPA1, SGTB, IGF2BP3, AGBL1, NT5DC2, JUN, IPMK, MUC5B, AMH, CSF3R, LRMDA, ZP1, USP2, MANBA, MYRIP, CHST11, NDRG4, CHST15, CYBA, ELAVL2, GNAZ, GRID2IP, CRISPLD2, CEP57L1, DMBT1, WIF1, GPHN, MDGA1, XYLT1, ABCC9, RASGEF1A, CHGA, HGFAC, ESRP2, NSUN3, RBP7, RGS7, TEAD4, MEGF11, TTC27, TTLL9, TTC39A, FMN2, MCF2L2, TIMD4, CTNNA3, NKX6-3, ARHGAP22, HPGD, EBF2, SLC39A13, ZFP92, YWHAZ, LRRC32, SALL1, ENPP2, GEM, DPP6, PRLHR, IGF2, SEC24D, TXNDC5, NRXN3, EEF1A1, EHF, TAFA1, DCX, RAMP2, TEAD3, VAV3, TSPAN1, ANKRD29, PLB1, NPC2, PRKCB, ACTG2, CA4, DDC, C1QTNF12, RPL3, GADD45B, MAP2, CHRNA3, SCN5A, NRK, HSPB7, FZD3, MATN3, COL17A1, GNAI1, NEIL3, ERC2, SORCS3, KCNU1, ATP7B, RAP1GAP2, PPARG, NOS1, CHRNA4, NGF, SEMA6B, THSD7B, VIPR2, CRHR1, WDR25, KIF6, FKBP7, TMEM132C, TENM2, ANXA6, UNC5D, RPS6KA3, ALK, LMX1B, ARHGAP28, MOCOS, TRUB1, CYP24A1, DDX4, DOCK3, DPYSL4, C10orf71, PDGFD, GRM7, RP2, SCN11A, UBE2H, BANP, PLXNC1, DNAH7, GABRA3, FAM184B, SCG3, FNDC5, TEC, CCDC170, PKP1, GPR37L1, MYO1H, STK31, SLC67A1, CCN2, PYROXD1, CARD10, XK, MISP, KLF2, SLC38A11, LHX9, EYA1, SP5, RGS6, MYO3A, CLIC4, FGFR3, CBLN4, VPS8, FBXO5, PSIP1, ARL4A, FLNB, AKAP6, ELAVL4, GALNTL6, DNAH3, MB, GALNT14, COL9A3, KCNJ5, EGR4, CSRP1, ZBTB7C, SLC35F1, MCF2L, PLS1, PLS3, POPDC1, KIF26B, CCDC40, IL20RA, ACSBG2, CUZD1, FHL5, MTUS2, GLIS1, DLGAP2, RAB3B, FGG, TPT1, TBPL2, CADPS, APOLD1, PENK, SPATA6, PCDH15, PARP8, TOX2, RIPPLY2, DBH, CDH1, C14orf39, RPN2, ROBO2, BANK1, KRT80, RYR2, ADSS1, CHRM5, RXRG, GCM2, ESRRB, TNN, P3H2, PCDH18, CFAP58, SEC31A, MYOCD, SIDT2, TMEM121, RIMBP2, ARPC1A, LY86, ITGB6, PXN, CEMIP, STKLD1, EDARADD, PLOD2, RPLP0, MYL9, SMAD2, EEFSEC, JAKMIP2, P3H1, PNLDC1, DLEC1, SPOCK1, SLC25A20, CTHRC1, NAALADL2, KCNJ8, TNNI3K, MC3R, GNG12, ALPL, SERPINA12, SMYD1, DCDC2, IPO7, XDH, EGR1, CASKIN1, MCL1, ACOX2, MEP1A, LNX1, LRP1B, GNS, MMP10, RAPGEF2, SHISAL2A, ZBBX, SCN10A, GRID2, CACNA2D3, IGSF10, GCM1, SCYL3, RHBDD1, ENPP3, PTGS1, ACO1, RBFOX1, NIBAN2, CLC, RTN4IP1, EEF2, BRSK2, SLC4A11, CLTRN, UNC79, ABTB2, MYOZ2, TCERG1L, ITGA1, LHX8, CAPN2, GPC3, ITGA6, MMP9, IGSF21, RPS26, FHL2, KRT18, SHISA2, CHL1, NELL2, CCDC30, PPIB, SORCS1, ADRA2C, DNAJC11, TMED10, PADI3, NYAP2, TLL2, MFNG, SCAPER, PRKN, CFAP74, GRIK2, SPTLC3, EP400, CNTNAP5, MAP4, COX10, GNPDA2, HSPA12A, IRAG2, LYN, BTG2, C21orf58, PROCR, EEF1B2, PNMT, FOXE3, DACT1, OSTN, ATP13A5, SUSD6, PCGF3, COL4A4, HSD17B1, GPR158, CRACD, SUSD3, SEMA5A, TRPC7, SH2D4B, LRRC55, SCML4, SNTA1, SMTN, TSG101, SLC22A3, BCAS1, PIP4P2, DARS2, RAB26, FBLN1, BNC1, SNCA, RPS27A, EPB41L5, CHST1, WIPF3, CLSTN2, CSMD1, ENPP1, TPST1, PLEKHF1
Column: Table_1.XLS-Supplementary_Table_S7-Unnamed_1
Caption: of the sRNA reads were retained in each of the data sets (Supplementary Table **S1**)  Click here for additional data file

Genes (2239): CPQ, SCAPER, TNFRSF11B, NYAP2, STC2, FRMD5, CHST14, CNTNAP5, IL2RG, MASTL, HIVEP3, MPRIP, OMA1, COL5A2, DHX57, CAV1, MRC2, COL6A3, ENPP1, VGLL3, CHRM5, USP13, STAT6, FGL2, PDS5B, COL5A1, SUMO2, SHROOM4, TOP2B, COL4A4, BBS12, DSCC1, TMEM200A, EFNB1, CBX3, RTN4IP1, C6orf132, GJD2, LAMP2, SLC15A1, IGFBP2, WNT6, RGS7, SNRNP48, DMBT1, PDGFRL, ST8SIA4, FOXP1, CSK, ADRA2C, PNRC1, TSPAN32, BTG1, TET2, SLC25A47, BARD1, SH3GL3, DLG1, CUX1, RPL36, TRIM37, CLIP1, STARD13, PDXK, ELF1, RALY, TMEM132C, GAL, STIL, SH3BP4, CCN5, ZNF469, SLC44A1, NUFIP1, MLIP, GPATCH3, RXFP1, TCF3, SCN11A, HOXC6, TTC6, ERP29, HOXB4, TSPAN4, TFAP2B, ATP13A5, ANGPT4, CTSA, MAFG, ADGRA2, HSP90B1, CYP7B1, MYLK, LOXL2, TDRD15, KIF13B, CIDEC, DNMT3A, ZP2, EIF4G2, BPGM, LATS2, ZNF385B, MT-CO3, SGK1, PAPSS2, SLC25A15, KIAA1191, DLEC1, RIPPLY2, CCDC80, FBLN1, CCDC175, NTPCR, COX10, EEF2, PABPN1L, WDR1, FBLN5, INPP5D, SORCS3, GRID2, SHROOM3, PLK3, SSX2IP, KIF26B, MT-ND1, IL1R1, OLFML3, ADAM19, RNFT1, CHRNA1, IL4, CLIC2, PHACTR2, PPIF, LYVE1, TMEM184A, VGLL4, ITGB1, SAMD8, WBP2, HNRNPR, MARCO, ODF2L, APOA5, SEMA3F, LAMA5, IGF2BP3, MYRF, TAC1, SEC23A, IGFBP7, DIP2C, PTEN, THSD7B, TEX47, NEK2, BST1, THRAP3, CBR1, RCC1L, DYNLL1, RPS8, DDOST, ATPSCKMT, F13A1, PDIA6, CHRD, SDAD1, FGF12, BMPER, COL1A2, MEIS1, CTSB, LCAT, C6orf62, ARHGEF16, CFC1, SORBS2, SMIM14, DAP, FCHSD2, HTRA1, GPRC5C, RPLP0, HNRNPA2B1, ACTN4, B4GALT3, IPO7, TC2N, IGSF10, POPDC3, DBN1, TIRAP, CCDC30, PHIP, FNDC1, TGFBI, ITGB5, PTPRH, STIM2, PGR, PLA2G12A, MOS, PATL2, BMP15, SELENBP1, POPDC1, GAS6, EGR1, STX7, B3GNT7, PODXL, HAPLN1, GPSM1, INTS12, RREB1, C1S, SMAD6, CMPK2, FST, FKBP9, RPL35, FAT1, NLRC3, TMED10, TMEM120B, CCNE2, CCNJL, FLT1, ANPEP, PTPRS, PPDPFL, CD2, RPL24, KIF6, TRADD, CYP4V2, KDELR3, LRRC8C, PTGS2, MAN1A2, ADAMTS9, SYNPO2, TPM4, SEPTIN4, SLC13A5, LAMA4, SLIT2, PLXNA1, ANO6, MPZL2, HOXB6, LNX1, BANP, MKX, PCDH15, SH3KBP1, MCL1, KRT18, HAUS3, TAB1, NIPAL4, JCHAIN, TBR1, ELAVL2, LAMB1, OSBPL3, RGS5, ANKRD11, FNDC3B, TENT5A, JAM3, VSIR, CREB1, MEF2D, RBP7, LRP1B, RPL6, MYO1C, LRFN2, TNFRSF1A, RPL29, RPS4X, KLHL29, DCLRE1B, CBX7, SST, BORCS5, ADAMTS2, RASSF2, ASS1, EPHB3, BIRC7, SYNM, KCNK17, RPS17, DSE, NDRG4, EME1, FBN3, ITGA6, PTPRT, RPL39, EGR4, WWC3, TMED5, KCNT1, CAPG, C2CD3, ACTG2, GOLGA4, C14orf39, DNMT3B, RIPOR1, SIX1, MYL12A, GTF2A1L, CGN, CEP57, MYH9, LMO4, CNN2, PDE5A, SH3BP2, TCF21, LOXL3, KCNJ8, FGFR4, MAMDC2, ITGA9, RPL15, TINAGL1, BTBD10, PROCR, RCN2, ARHGAP28, CCDC77, FAM184B, SHF, CCNB3, SERPINB2, INF2, EEF1A1, CGNL1, TMSB4X, URB2, GNB1, HIPK1, ARMH4, ARNT2, CDKN2C, NINJ1, BICD1, SYBU, TPH2, COL9A3, RPL27A, ARHGEF28, TADA1, TET1, RAD54L, ORC6, C7orf25, TES, KCNH1, LGALS1, SLC52A3, NDFIP2, P4HA3, GULP1, SLC15A5, STK17A, VCAM1, TEK, CRHR1, CCDC88A, TRAF6, LRP12, RPS27A, CDK2AP1, TRAM1, MPEG1, TMEM169, CTNNA3, HMGN2, PRLHR, CASS4, CACNA1H, ALK, CHAF1A, PLB1, BRPF1, RPS3A, IGSF9B, RPL37A, PRMT2IP, TEKT1, KANK4, SVOP, B3GNT9, CPXM1, ATP6AP1, PALM2AKAP2, FNDC4, TRPC5, CALHM4, TM7SF3, HHIPL1, ADAMTS6, RARRES1, PLBD1, CADPS2, IFI30, COL15A1, GLO1, SLC9A1, ESRP1, DENND2B, MFAP5, GLUL, SCTR, CHGB, TNFSF13B, PALLD, FGFRL1, IFNAR2, DYNLT2, SIDT1, SYNPR, RACK1, IPMK, RPL23, CSRNP1, SGTB, TPPP3, FZD3, RNF217, KCNH2, IL33R, SSR2, NUSAP1, RPS15A, TFAP2C, TSHZ1, HSPA1A, PABPC1, PLBD2, TFPI2, DHRS7B, DCDC2, GMNN, SLC35E2B, ZP3, GINS1, FGFR2, GTSE1, ARHGEF10L, NKX6-3, IGSF21, FOS, NUAK1, CAVIN3, NCKAP1, CMIP, APOA1, HTR2C, CILP, PABIR1, PIF1, RPL35A, IQGAP1, ITGB2, NEFH, LAMB3, ACO1, MAPKAPK2, FYB2, DDC, KIF18B, ASPM, CPZ, HNRNPDL, PAMR1, MXRA5, C1QTNF5, TTC9, PDLIM5, RCC2, TENT5C, RPS24, NEURL1B, ANP32E, HSPB1, RPS12, RPS29, CD36, CLC, SOX18, SYCP2L, TMEM121, ALG13, ACOX2, PTPN6, MYO1B, XK, NOXO1, AHNAK, SLC66A3, TTLL9, ATP10A, ANKRD24, PDE3A, TOP1, UBE3D, DUS2, SORCS1, PDIA3, SGIP1, EXO1, GPR137C, RPS13, ARHGAP44, MYO5B, ARID5B, PLS3, ANKIB1, PLEKHO1, HIC1, RXRG, SLC38A2, PCDH8, SLAIN1, SLC30A10, PCDHGC3, FBXO15, SMAP2, MT-ND3, CCK, YBX1, LRRC34, CHN2, NRP2, AKAP12, RPLP1, PTK7, TXNDC5, HUNK, SLC4A11, ROCK1, HSD17B1, HEG1, IL23R, JAK2, RGS6, TOP2A, RPS20, CCSER1, ASH1L, MAP2, NFAT5, MEIG1, HOXB3, ATP7B, HACD2, ZMYND19, DNAJC6, CAB39L, TAPBP, BRCA1, PDE4B, INPP5J, ENG, RPS7, PRRC1, ACTG1, LRP1, LMOD1, ERC2, GABRA4, JPH3, HIVEP2, NDUFS1, BANK1, FKBP1B, GRM7, RIC1, GCM2, CREB3L1, LNPEP, LASP1, MMP19, SMYD4, PHLDB2, MYO1D, KLHL13, AIFM3, PRODH, FGF16, CHSY1, NPM1, KIF21B, FHL2, TDP1, TEC, GRIN2B, ZNF462, TNNI3K, COL4A6, VWF, EHF, HTR4, CASP6, SLC7A14, RACGAP1, NARF, FMN2, CLMP, OSTN, RND3, RPS11, AURKA, LRRC8A, RPL21, CORO2B, APOLD1, FKBP6, LGR4, SCN9A, SLC39A13, ZUP1, IGF2, RAB30, GNPDA2, RMI1, PIGN, NEO1, DNAH7, TDRD9, RPN1, TPM1, CCNF, ZNF618, SORBS1, CEP41, THSD7A, CNOT6, CNRIP1, NEUROD1, SLC2A13, CACNA2D4, RPL31, POLR3A, TAGLN3, GDF10, ATXN1, NELL2, ATP2A2, EYA1, RHBDD1, CSPG5, SLC25A20, ACTC1, AQP3, MAST3, DUSP8, MT-ATP6, VPS8, RIN3, AK7, ZNF608, OTUD6B, HOMER2, CSRP2, DDX20, IGDCC4, STK11IP, NID1, MX1, EMG1, NPNT, R3HDM4, SERPINI1, ZFAND2A, HECA, MYL4, GPER1, STKLD1, HS2ST1, CDCA7, B2M, CTSS, TRIM35, STRIP2, PGRMC1, NID2, SLC6A17, ZHX1, NUBP2, PTGS1, RGL1, SCARF1, DTX2, RNF17, NPTX1, TUSC1, DYNC1LI2, FAM110A, GUCA1B, GLP1R, NAALAD2, LRRC32, HDX, FRMD6, NMNAT3, CUEDC2, MYH11, KLHL27, SLC35F1, PRR5L, MMP10, LOX, GDPD2, LINGO1, PTPN3, OLFM3, EFHC2, RNF25, LIMCH1, F2R, SMYD1, ARPC1B, ECRG4, FOLH1, LDLRAD4, IRAG1, BNC1, SH3YL1, ING5, MCF2L2, PLEKHF1, ZBTB7C, DCX, CACNA1C, DPYSL4, CCM2L, ACVR1, MTUS2, AKAP13, DOCK4, GATAD2B, KIF20B, MBNL1, TTC4, COL14A1, EPHA2, ADAMTS1, HPGD, DDX5, PHTF2, PENK, NMRK2, C1QB, FAM20C, MATR3, GAN, ID2, SYNC, RASA3, TLN1, PLEKHA3, PLXDC2, SALL4, TERT, USP53, C1QTNF4, PIEZO2, MYOZ2, RERE, THSD4, FGFR3, LMNB2, TCHP, CACNA2D3, RPL9, TBC1D2B, SGCB, LRMDA, SCYL3, AK4, PAG1, SEPTIN9, TENM2, KBTBD12, RALGAPA1, NET1, ALDOB, NR5A2, NUCB2, HPGDS, WWP2, LAMC1, ECT2, TLCD5, PID1, MYO5C, MRPS18C, ANTXR2, RHOV, CDK5R2, ANO5, OGDH, MYCL, USP37, CLTRN, MC3R, ITSN1, FA2H, GUCY1A2, SH3PXD2A, THBS2, TNRC18, CFD, ANKRD44, RFWD3, CD99, DSTN, ADAM33, NANP, EGFLAM, LIMS1, RASL11A, UFL1, VAMP7, SEMA5A, PLIN3, KCTD15, PDXP, TP63, LYG2, SCARF2, MYRIP, CCNE1, RYR2, RBM20, RPL27, AKAP9, MAN1A1, TSG101, NEU2, CYP26A1, GRAMD1C, NANOG, UNCX, RPAIN, RGMA, CRISPLD2, FAM47E-STBD1, ABHD6, HOXA5, LOXL1, WNT10A, USP43, ACTA1, REN, PRSS35, RGS7BP, PLXND1, HOXB5, ING2, ASPH, PSIP1, FKBP7, SIRT1, TAGLN, NME2, EOMES, DEPDC7, RBP3, CRIP2, PKHD1, ITGA8, CDC42BPB, SPSB3, RPL22L1, TOR3A, LCMT1, MT-ND4, CENPQ, CFAP74, RXFP3, ADAMTS12, TBPL2, DOK4, ETV4, PGBD5, MPZL3, ESAM, NIBAN2, PCGF3, HOXA4, TMEM61, TBX3, NRXN3, NSUN3, CTHRC1, ACTN1, CYBB, ACSBG2, PGM5, VRTN, CHRDL1, DNAAF9, ANKRD22, PHACTR1, HAT1, TMC5, DYNC2H1, DTX4, NES, GOLIM4, YAP1, C8orf88, TBX2, STK32A, PUM2, SPON2, SAG, PLD1, CYP17A1, USH2A, CYP24A1, MYH7B, B3GNT2, MANF, RPL12, MT-ND2, LUZP1, RPL18A, CAVIN1, FXYD6, OLFML2A, TAFA1, COXFA4, ANXA1, CARD10, SEPTIN7, DBH, CENPI, TRERF1, RPL10A, STK35, SLC12A5, CAV2, MANBA, NPAS3, TCIM, BNC2, IRX2, GATM, CACNA2D1, KMT2C, WDR27, BAG2, WSCD2, PLA2G15, TMC7, ABCG4, XRN1, TCFL5, CRTAP, MOV10L1, PDPN, PTPRG, BEAN1, RNF144A, ULK2, FLI1, DPP6, MAGI3, ATRX, RELT, CPT1A, CIDEA, MAML1, UNC79, CDCA4, TMEM119, NR4A3, DPT, SAMD4A, ATP10B, DUSP1, CALR, DDX3X, TGDS, RCN1, RAB12, GNG12, KCNU1, ESCO2, RERG, RPS25, SLC4A2, MCOLN2, ERG, RPLP2, SETD2, IRF2, PRKAB2, LAMC3, FNDC5, HHIPL2, POGLUT2, C1orf198, LTBP2, COX6C, TBL1X, FIRRM, ESM1, FANCB, TRIM59, EAF2, LIMS2, DCHS1, ADAMTS10, ZNF362, RUNX1T1, PTPRC, SRSF6, PDIA4, RBFOX1, NFATC3, MDGA1, GOPC, CHRNA3, FOXF1, NADK, RAMP2, MYPN, ADAM10, CDK5RAP2, DNAH3, CDH5, PRSS23, PIAS4, ZFPM2, RPL37, MLF1, FAP, RPL4, RPS10, RRM2, ORC1, ZNF385C, PAWR, F5, EHMT1, LHX9, TLE4, WDR18, SLA2, PDGFRA, TSPAN1, ABCD2, SLC6A6, IQCH, SASH1, SLC67A1, FGG, EIF4E1B, KDR, GPHN, EPHA3, TCF7L2, DLGAP5, KDF1, TH, FHDC1, CAPN5, SEMA6B, HBB, FBXO43, MED13L, SHISA6, SYPL1, SSPN, ARHGAP21, SETBP1, MAFA, WDR91, LBH, RSU1, MMD, ZCCHC24, RIMS1, MYT1, TEAD4, PTPRD, BASP1, RPS6, LHX4, MC2R, HMGCR, TAT, ZBTB42, CALB1, PNLDC1, TMEM150C, ZRANB3, SNPH, SELENON, SGK2, CD81, HCFC2, EBF2, RPL26, SGO1, CYB5R3, CFAP96, TGM2, TAGLN2, MUC5B, RBBP8NL, ARPC5, CPAP, TGFB3, ARL4A, EDNRA, ESYT2, CUZD1, ADCY5, LMX1B, CAPRIN2, ARSJ, SFRP4, POLD2, SUSD2, ALX1, TUBAL3, TAF2, RPN2, RGS4, FOXE3, ITGB6, MICU3, THBS1, RPGRIP1L, LYN, COL12A1, DES, SOWAHA, QSER1, FYN, CTSK, TPT1, PODN, IL20RA, ATP1B3, SCN5A, TRA2A, KLF6, SEC14L5, EIPR1, UBN1, RPS23, NCS1, KCNJ5, SKA3, RELN, COTL1, PCDH18, SDC1, TAP1, GJA1, TICRR, MRPL41, COL17A1, MOCOS, ZC2HC1C, PPP1R36, MAP1B, PRICKLE2, SLC25A42, ILK, GNAI2, MISP, SPATA6, CKAP4, ZC3H7B, HCLS1, SYT10, GASK1B, SSR3, APLP2, IL9R, NAV3, VCAN, MTSS2, RELL1, GALNT1, ITPR2, CLINT1, INSIG2, ORC2, ADAMTS7, CHST11, POLR2H, CEBPB, BCAS1, RASSF6, DCLK1, SALL1, CDK9, PARP8, TM9SF2, EFEMP1, LIN28B, AREG, SLC38A6, PAN3, P3H2, TWSG1, AGPAT4, CEP76, NFKBIZ, ARHGEF4, MMP2, PPIC, UBP1, ZBTB47, CLEC3B, PPIA, RAD51B, ACTR5, SP5, PEX26, ELMOD1, GPX7, CEP57L1, RPSA, IGFBP4, PXN, SPAG16, OPRL1, SLC20A2, ACER3, SPPL2B, LY75, GLG1, ACTR2, EPRS1, LCP1, FRZB, KLHDC4, FZD7, PIK3AP1, MB, SYT17, LEPROT, GDA, PPP1R3B, NRIP3, KIAA0040, MDFI, LECT2, USH1C, NOX4, AGXT, LAMA1, MGLL, SOD3, TEAD3, AMIGO2, ANKRD27, PPM1J, CALD1, LRR1, IGSF3, RAB19, STAT1, HSPA12A, FNIP2, TRPC6, P4HA1, TMEM45A, MYL9, SH3BGRL, ARMH1, METTL8, ZCCHC17, SATB2, SGMS2, DUSP4, WLS, FHL3, RUNX2, GLI2, COL4A2, SLC8A3, KRT78, TSPAN10, MYOF, KCTD7, STAG2, GJC2, ANO1, ABTB2, SMC2, CSRP1, ATP5MF, SYTL3, SLC22A3, IFITM3, TIE1, TTK, MAP4K4, PRKG1, UBE2H, RAB11FIP2, ALDH5A1, TCERG1L, SPI1, RBPMS, TNFRSF11A, ADAD1, VWA1, DOCK3, CDC34, COL11A1, PDZK1IP1, PPFIBP1, KRT80, KCNMA1, IGF2BP1, APCDD1, IGSF11, KDELR2, WIPF3, TNC, ATP2C2, MYO1H, UNC5D, SCUBE3, TTC39A, CDON, SPTLC3, NOTCH1, SLC39A12, GCNT1, CLIC4, FGF8, SFXN4, XYLB, AGTPBP1, BLNK, MAEL, HAP1, CANX, SNAI2, MBD5, CREBBP, LY86, WFDC1, BDNF, ZCCHC10, RRAD, NAV2, HNRNPH1, FOXO3, STAB1, ZAR1, FBN1, CASKIN1, NEXN, MAD2L1BP, HAS2, CAMK2D, GADD45B, CXCL12, ARHGAP31, CERCAM, TNS4, GPC4, AFAP1L2, GPD1L, FAM120A, GPR12, ITGA1, FSTL4, TRUB1, MTSS1, SCML4, RAB3B, POGLUT3, ZEB2, RAPGEF2, FHAD1, CNP, JCAD, PLXNB2, LHFPL6, STEAP3, CASZ1, GFRA4, FBLN2, LITAF, CSPG4, SNAP47, ASNSD1, REV3L, TESC, TGFBR3, SNAPC1, CDC42BPA, MYC, EPB41L5, IFNGR2, FLNB, CEMIP, VIPR2, HGFAC, DOC2B, GALNTL6, HNRNPU, LMLN, ABHD3, CHGA, GGT5, VSTM4, CD93, EIF3H, MFSD2A, EIF3F, DPYSL3, HSF2BP, ARG2, PAPPA2, DHRS11, ZYX, MFGE8, CAPZA2, CHST1, TRPV2, GNAI1, USP2, CTSC, RAB34, CAPN8, RPGR, RALGDS, OGN, NPTX2, ESRRB, TYMS, CSF3R, ITGAV, EHBP1, SERPINF1, SGCD, IRF6, CAPN1, SHANK2, C18orf63, OTUD7A, SMAD5, TADA2B, COL4A5, EDARADD, HECW1, SPARC, WRAP73, APP, KCNMB4, GSTCD, FBXO25, ZEB1, CTBP1, SRF, PLTP, EP400, CENPO, NUP35, ENTREP1, ZNF521, TMEM177, CTIF, C17orf58, SFR1, NTMT2, CFAP47, ABHD12, TMEM171, LRP6, PDE12, NEIL3, SBNO2, SLC16A6, C7, MEIS2, TUBB2B, TDRD12, FKBP1A, SLC35D3, ATF3, KANK3, GPC3, GTF2A1, KRT8, P3H4, CAPN2, PLXNC1, RPS3, NME6, ILDR1, COL8A1, GNS, SNCA, CDC20, IFIH1, CORO1C, TUBB3, FABP3, EEF1B2, PRRX2, MAOA, GAA, NOS1, ADGRL2, CCDC170, TMED2, NT5DC2, EVL, ZP4, NBEAL2, DUSP26, PLEK, ROCK2, TDRD6, GMEB2, PIWIL1, DARS2, HENMT1, DNAAF6, HSD3B2, ZFC3H1, TSEN54, MTHFD2, RSPH4A, ALKBH8, TOR1AIP1, GATD1, DUSP5, GPR37L1, SF3B1, PXDN, FABP4, PIEZO1, FNBP1L, GRHL1, TMEM106C, SYNE2, WEE2, DDX17, CTNNB1, NSG1, CASK, CFAP43, MT-ND5, SLC40A1, GJA4, SUSD3, VAV3, ANXA5, CADPS, ROBO1, AKR1D1, SNX22, PPEF1, MFNG, CP, NAALADL2, ALDH1A2, IL9, MAP4K3, TMCC3, FNDC7, PARVA, ZFHX4, TMEM37, FAS, DLC1, ERBB4, CHRNA4, PLS1, TSHZ3, TENT5B, PRKCB, RPUSD4, TOX2, CEP85, LRATD1, AKT3, TMEM204, FKBP10, FHL5, ALCAM, NFIB, FGF20, PACSIN3, PAK5, TMEM59, KAT2B, GAB3, SERPINH1, SELENOP, GRID2IP, INTS15, CALR3, DBF4, PKD1, GPAM, ZYG11B, SLC2A9, FAM117A, E2F7, DSTYK, GABRA3, EPHA10, ADGB, MEIOC, ARHGAP22, FSCN1, SLC38A11, RAX, AGBL1, F3, RILP, CYP21A2, MT-ND6, PLEKHA2, SELENOM, RGS1, RPS26, ADAM12, SNX5, KIF23, FBN2, DST, FARP1, MTCL2, EML4, NCAPG, NRK, SYT11, C11orf24, DACT1, SACS, CYBRD1, FSD1L, SERPINB10, CRACD, NR2F2, CENPM, RPS16, MXRA8, SLITRK2, NOBOX, PDLIM7, SGPP2, TCF12, ROR1, CD80, MAPK11, CYB561, F8, MEP1A, PCSK5, OGDHL, RPL13, ABCC9, DAZL, CDKN3, DCLK3, SMAD2, RSF1, RFNG, PIWIL2, MGAT5B, CSMD1, LRRC15, SAPCD2, SERPINF2, COL18A1, EEFSEC, ADAMTS19, SUSD6, HPX, RAP1A, CYBA, PIGM, PLCD1, STAU2, DKK3, ZPLD1, JUN, CTTNBP2NL, DMRTB1, MLPH, ZNF22, LRRN4, PRELP, PPRC1, RPL5, LAMB2, WDR25, COL6A1, GPX3, MT-CO1, CD74, IL17RD, RPL3, PRRC2B, CCDC63, ELAVL4, CKB, H6PD, ITGA11, OSMR, RPL19, GPC1, CCN2, RAB32, CBLN4, TFCP2L1, ZFP92, BDH1, RIMBP2, DRAM1, HINFP, CYFIP1, TMX3, SPEG, ESRP2, INKA2, ANG, CCN1, FN1, TMED4, AKAP6, CLGN, MTTP, S100A10, PNMT, FNBP1, WDR72, INHA, CCDC180, NKTR, SEMA3C, SGCE, FANCG, HNRNPM, NUP58, ROBO2, ATP6V0E2, RPL22, LHX3, EPB41L2, ECE1, TNIP2, SMOC2, PASK, LY6E, DSCAM, C10orf71, IRAG2, OXCT1, GSTO1, COL4A3, RPS21, TNFSF11, WBP1L, CTNNA2, GALNT14, TRPC7, SPON1, LGMN, DDX4, PDGFD, HNRNPA3, KIF2C, TRAIP, PRKAR1A, PDGFB, BRSK2, DUSP14, C5, THBD, ELN, AGTR2, SLC38A1, PABPC1L, SCRN1, SERPING1, TRAM2, NTN1, CRIM1, NEMP1, SELP, FTH1, RNF11, CBX4, N4BP2L1, AGPAT2, PMEPA1, CNN3, BAMBI, CCDC14, AGT, C7orf57, NR2F1, AEN, MSRB3, BMP5, FMOD, WDFY3, C3AR1, SEC31A, GRK6, TNMD, KIF4A, NF1, PHF5A, COL3A1, GNAQ, AQP1, SCG3, RPL7A, NGF, PKP1, C21orf58, BTG2, NT5C2, GHR, TUFT1, B3GNT5, IDO2, HSPB7, RAP1GAP2, SPPL2A, RTN4, QKI, INHBA, SMARCA2, MEGF11, TMEM170B, BTG4, FERMT2, ANKRD29, CA7, KMT2E, MNX1, COL6A2, NELL1, ARPC1A, PRKN, FOLR1, MUTYH, DCN, CLDN1, ZNF318, EMP2, DNMT1, TXN, CDH13, BMP2, TOB1, PLOD1, GRAMD2A, DLGAP2, TMEM132D, FAM168B, TMTC3, KLF2, AEBP1, HMOX2, SMURF1, SPRED2, CMKLR2, MIS18BP1, CDC25A, NCAPD3, EPDR1, PLEKHB2, UBASH3B, ELOVL1, C1QTNF12, POLR1C, PLOD2, RPS2, ZNRF3, TIMD4, NEFM, GRIN2C, FRRS1, RARRES2, RPL7, MATN3, RPL8, PPIB, MCF2L, MEF2C, SPEN, FILIP1, B3GLCT, UST, ADGRL4, GRM1, TMEM192, RECK, BRDT, PTPRB, AFAP1, GLIS1, XDH, MAN2A1, PDLIM3, TP73, PTTG1IP, ZNF423, MYD88, ABHD5, HPCAL1, RASSF3, MRTFA, NPTXR, FAT3, PXDC1, ADI1, CD83, CASTOR1, CTTN, SH2D4B, USP46, LTBP3, LRRC17, NICOL1, SH2D4A, WNT4, WIPF1, GARRE1, S100A11, SEC24D, SHC4, GALNT17, CHL1, NEIL2, ADGRG6, HSPB2, MMP9, COL16A1, LUM, FZD4, STMN2, MYOCD, UAP1L1, DYSF, VCL, GRAMD2B, MT-ND4L, IQGAP2, QRFPR, CDCP1, CLSTN2, PLVAP, EMILIN2, PLXNA2, ACKR4, ANGPTL4, ST6GALNAC2, GRIK2, SYNPO, DIPK1A, GSN, ENPP2, VAT1L, MRTFB, OSBPL5, CRYM, LRRC55, HSD17B7, MYL3, COL4A1, FRAS1, KLHDC8B, XYLT1, PROS1, TDRD5, TNS3, MXD4, CFAP58, UBE2O, HAUS8, DGAT2, CDO1, MDFIC, GJA5, RPL38, ANGPTL2, FANCF, CDS1, ANXA2, PADI3, TEAD1, UCK2, WIF1, SCN10A, ZMIZ1, NUF2, CCDC40, RBM38, S1PR1, CHST15, TLL2, CTDSPL2, RBMS1, C1QA, NSD1, PAPOLG, SREK1, KCNE3, CDHR1, RASGEF1A, FBXO5, HEMK1, ENPP3, ARAP3, IDH1, MYO3A, CUBN, DNAH1, ARRDC1, RFTN1, RRBP1, CLSTN3, SMARCA1, GPM6B, CACNA1B, CAP2, OSBPL8, CA2, PLA2R1, STK31, TOGARAM2, ALG9, CLASP2, CHTF18, FSTL1, SLC19A2, CHST13, NCAM1, AMH, TGM3, MIEF2, MED8, GALNT15, FABP5, FKBP14, TANC1, CDH1, ADSS1, NOG, PKP4, SUSD4, KIF13A, TRANK1, PLAU, KIAA1217, SMOC1, CFL2, TRPA1, ALB, PEX12, BCL9L, FPGT, PDGFRB, SIDT2, TPST1, FZD1, JAKMIP2, EEF1D, P3H1, NKIRAS1, RPS6KA3, MMRN2, MME, FADS6, ADD1, KATNA1, GCM1, CDH11, MMP23B, SERINC3, YWHAZ, VENTX, PRUNE2, SLX9, ARHGAP11A, ZMYND11, FLRT2, SFRP2, ERBIN, DNAJC11, SUB1, CCNO, SULF1, MAP4, CALCA, CCDC92, ALPL, CD247, TTC27, SPTBN5, EPAS1, FRY, DENND2A, ZMAT1, ZBBX, RPS15, SMTN, ECM2, HIF1A, TMEM62, MTCH1, BHLHE23, GEM, PTPN5, PARVB, UNG, CFAP97, MMP13, BCDIN3D, NPC2, FAM177A1, RP2, RPL32, HMGB1, WDCP, SVEP1, ZFHX3, PIP4P2, CCNA1, C1orf21, PYROXD1, TDRD1, PUM3, CPSF4L, ASF1A, NRP1, ZSWIM3, RCSD1, KIRREL1, PRCP, POLR2B, TNFAIP2, KCNK3, PEAK1, UGT8, CFAP69, ZPBP2, PHETA1, REPS2, ANXA6, EGFR, ELK3, NEK6, TIMP2, GNAZ, SHISA2, ALPK3, ZDHHC18, LGSN, MBNL3, MYH10, MIA3, LAPTM5, SSBP2, PDZRN3, ARMC7, CCNB2, SPRED1, PRKACB, MYO1F, NCAPG2, TNN, RPS28, MGP, SERPINA12, DEPDC1, KPNA7, EPCAM, GLIPR2, ADAMTS20, ARHGAP6, SEPTIN11, PCDH7, ARFIP1, PPARG, LMF2, MT-ATP8, SPOCK1, CCDC3, EARS2, LDB2, MT-CYB, HEMGN, NACAD, RAB26, POP4, HDLBP, OCLN, ZP1, FHIP1A, HIPK2, AFAP1L1, CREB3L2, BAIAP2L1, JPH2, SHISAL2A, SNTA1, RAI14, CNTNAP1, CA4, GPR158, LHX8, OGFOD3, ATRN
Column: Table_1.XLS-Supplementary_Table_S8-Unnamed_1
Caption: of the sRNA reads were retained in each of the data sets (Supplementary Table **S1**)  Click here for additional data file

Genes (930): CFAP74, USP43, EPHA3, LHFPL6, FAT1, TNFSF13B, HACD2, TSEN54, ANGPT4, NKTR, MICU3, MAPKAPK2, SACS, SH3KBP1, TDP1, RAB32, C14orf39, TAFA1, CLIC4, ZCCHC10, SUSD6, LRRC55, LCP1, GSTCD, TMEM204, ARMH4, FOXP1, PLA2G12A, HMGB1, RPS26, CAMK2D, NYAP2, TNRC18, KPNA7, TGFB3, PRRC1, GJD2, EGR1, GARRE1, LDLRAD4, CHL1, ATRX, RPN2, SCAPER, SEPTIN9, BORCS5, MMD, CHRDL1, DCDC2, LHX8, ADAMTS20, ITGA8, SNAP47, SSPN, ACTR2, MEF2D, NPTX2, PRRC2B, NSG1, BANP, PCDH15, STK11IP, MYL9, CCN5, SPPL2B, MDFIC, GLUL, VAMP7, MYO5C, MPEG1, MAMDC2, CD93, WLS, PRKACB, IRAG1, PXDC1, TC2N, EIF3F, INPP5D, COL9A3, FARP1, NUSAP1, PLEKHA3, RAPGEF2, POLR1C, RNF144A, TGM2, NPNT, ALB, PTGS2, NSUN3, TMEM45A, ABHD6, COL1A2, PCDH8, OSTN, KDR, FXYD6, CDH11, LY86, RPGR, ITPR2, CTDSPL2, MYLK, NINJ1, RCSD1, ARL4A, RAP1GAP2, JCAD, SSR3, STK32A, SLC38A2, TENM2, IDH1, FNBP1, SLC25A20, EEF1B2, IFI30, CLIP1, MYH9, PDPN, CD99, FKBP10, MCF2L, ESYT2, MOCOS, FABP3, CNRIP1, ANXA2, NOTCH1, CCNB2, GABRA3, PLXNA2, IFIH1, TRAIP, ARHGAP21, PAN3, MAPK11, CACNA1B, IGSF10, DPYSL3, HSD17B7, IL17RD, RELL1, MAN1A2, ITGAV, CAPN8, RP2, RAB12, GTF2A1L, RAB3B, SHC4, RGMA, BTBD10, TCF12, EHF, THSD7A, SYPL1, FGFRL1, APOA1, TNC, FGL2, ENPP1, OLFML2A, PPDPFL, TRPA1, CLINT1, RPS28, HNRNPU, CRIM1, SLC35E2B, FAM177A1, ARFIP1, GMNN, ABCC9, RALGAPA1, SLC39A13, C1QTNF12, RIMS1, EGR4, CLTRN, TRIM59, PXDN, ABHD5, SMC2, LYN, MDGA1, SPRED1, CRHR1, TM9SF2, ASS1, WBP2, SLC30A10, DHX57, SLC4A11, ALCAM, C1orf21, ALDOB, FBN3, TUFT1, EVL, RBFOX1, HPCAL1, SPARC, MYOCD, MYH11, TTC6, CREB1, PCSK5, SGTB, KLHL29, RPUSD4, NT5DC2, SATB2, MFSD2A, HSPA12A, CDC25A, KCNJ8, AKT3, CPQ, KRT18, MYH10, LAMA4, HAS2, PCDH18, LIMCH1, ARNT2, ABHD12, SEMA3F, EPDR1, FAS, POPDC1, ZBTB7C, KMT2C, LMO4, STRIP2, TCIM, SORBS2, MPRIP, P4HA1, P3H4, RALGDS, GRM1, PUM2, SORCS3, ARRDC1, KLF2, CDHR1, FZD4, CASKIN1, SLC9A1, NPC2, RGS7BP, RGS6, SPOCK1, CASK, PLXNB2, RCN2, ACTC1, MARCO, CSRP2, HDLBP, LCMT1, GEM, ORC2, RASA3, GAL, COL5A2, ID2, RNF11, KIF21B, LBH, TNFRSF11B, CCNE2, VAV3, AKAP9, ERBB4, NDUFS1, HAPLN1, SNTA1, PTPRH, SASH1, APLP2, LRRC17, SLC2A13, RASSF3, SPI1, ALDH5A1, HTR2C, SH2D4A, ZNF462, ARHGEF4, CLASP2, OLFML3, TRAM2, RPAIN, NCAPG2, TFAP2C, PALLD, PLEKHF1, CERCAM, EPRS1, BNC2, AKAP12, CAVIN3, ANO6, DPT, WDR1, PNLDC1, NT5C2, MAN2A1, GDPD2, IGSF11, MYD88, GALNT14, TEAD4, TMEM170B, HIVEP2, MYO3A, GPC1, MFGE8, MKX, GRAMD1C, RPL21, TEK, SCG3, SMOC2, CPSF4L, CASP6, CFAP58, ANO5, LRFN2, PPP1R3B, GNS, DHRS7B, FNDC3B, THBS2, TIMD4, TSHZ3, SOX18, DDX5, CBX3, TENT5A, PCDHGC3, DRAM1, TMED5, CASTOR1, PDIA4, HS2ST1, WWC3, SPPL2A, MMP9, ANKRD22, XK, BMP5, FAP, NUBP2, TXNDC5, PIEZO2, ITGB6, CSRNP1, BAG2, TLE4, MBNL3, COL14A1, LGALS1, QRFPR, RHOV, RPL35A, TCF21, CTTNBP2NL, GDA, TLL2, MPZL3, PEX12, CCDC3, ANKRD11, IL2RG, ARHGAP6, PATL2, RALY, SDAD1, GPSM1, PRELP, CFC1, GMEB2, LRP12, EYA1, LRP1B, ZUP1, VSIR, CA4, SLC25A42, MSRB3, IGF2, CALB1, DKK3, TPT1, TRADD, RGS1, KIRREL1, SH3YL1, SCTR, UBP1, KCNMA1, ZPLD1, SLIT2, DPP6, ESCO2, FBLN1, LATS2, WSCD2, KIF23, DNAH1, RBP7, TBC1D2B, KLHDC4, GULP1, GFRA4, MAN1A1, SLC20A2, CLMP, CENPO, CDH1, HOXA5, CDON, PLS3, EPB41L2, PHTF2, ASPM, TWSG1, SCN5A, DCLK1, DDX3X, RBPMS, POPDC3, GJA5, ZFPM2, TES, SVOP, MBNL1, CSK, WNT10A, PRCP, PGM5, MAOA, PASK, PPFIBP1, KCTD7, C7, PDGFB, ZBBX, AGXT, FBN1, SLC66A3, SUSD4, VWA1, FSTL4, SMAD6, PLOD2, FERMT2, KAT2B, RPS7, RAP1A, NUCB2, FAM110A, MYO1F, TGFBR3, WFDC1, CDH5, FHL5, RIC1, PRKAB2, VGLL4, EGFR, KRT80, TCF7L2, F13A1, RBM20, PLCD1, APCDD1, XRN1, IGF2BP3, ZYG11B, TAP1, TUBAL3, COL18A1, RFNG, GOPC, MAP2, FGFR2, TRPV2, SETD2, ALX1, PDLIM5, ERBIN, SIRT1, COL8A1, MYL12A, PLD1, PRKN, RPGRIP1L, EOMES, MXD4, PTEN, GPC3, ELK3, SELENOM, OGFOD3, SLC2A9, COX6C, MYT1, SCML4, BAMBI, CXCL12, CHST11, ARPC5, MMP10, AFAP1L2, AGBL1, YWHAZ, COL6A1, PLS1, CPT1A, KDELR3, COL11A1, RTN4IP1, CCDC170, GALNT1, NELL1, TLCD5, GCM2, SMARCA1, RERE, DAZL, SGK1, DMRTB1, NRK, CTSA, SCARF1, SGCE, RNF17, PDGFRA, STX7, MAP4K3, C6orf62, ULK2, ITGB2, TSPAN4, ILK, ATP10A, ABHD3, ANP32E, SCARF2, F8, SYBU, SLC38A6, COL4A1, LOXL2, CREB3L2, NPTX1, ITGA11, MGP, CNP, TMED2, GPR158, SULF1, ADAM10, CCDC40, PALM2AKAP2, TBL1X, MMP19, PHLDB2, CTIF, NRP1, FNDC1, PLB1, LOX, RASSF2, CTSC, ATP5MF, KIF18B, ILDR1, AMH, GPHN, GPD1L, REPS2, ROR1, PABIR1, GALNT17, CHRD, SGCB, PDXP, MFAP5, CCNE1, NFIB, ATP10B, TNFSF11, PARVB, SERPINB2, CAPN1, MRTFA, USP37, HCFC2, DNAAF9, PIGN, UBE2H, ADAD1, EMP2, SMOC1, MYC, QSER1, OTUD6B, NEO1, STIL, NMNAT3, PIAS4, ITSN1, NPM1, CNOT6, RNFT1, GJC2, RIPOR1, VRTN, DIP2C, RASGEF1A, PRICKLE2, CRTAP, ANGPTL2, USP2, SEC31A, ST8SIA4, SPRED2, ADGRL4, APP, RPS16, SEPTIN4, SSX2IP, DUSP1, MATN3, SNAI2, ETV4, MAML1, PDE4B, ZMAT1, FZD3, AIFM3, FHL3, GNB1, ACVR1, PPP1R36, CNN3, CDC42BPB, ECE1, ADD1, ADAMTS6, TANC1, GSN, SPON2, IQGAP1, RPLP2, N4BP2L1, ABCD2, TNNI3K, ZCCHC17, CCN2, PLEKHB2, XDH, CAPG, HIPK2, STC2, COL3A1, RFWD3, PGRMC1, ELN, RFTN1, PRKG1, CLIC2, COX10, ADGRG6, CYP24A1, HUNK, CACNA2D1, TMEM59, SEMA3C, KLF6, CKAP4, PLXNC1, POP4, EBF2, C1orf198, KIAA0040, ECM2, MTHFD2, SMAD2, GLG1, LGR4, ZFP92, ARPC1A, ATF3, RCC2, ROCK1, PPARG, ZMYND11, AFAP1L1, CYFIP1, GRM7, ESM1, CUEDC2, BTG2, CCDC80, FABP5, GAB3, SMIM14, SERPINF2, PLOD1, FGFR3, ATP6AP1, LEPROT, CD81, NADK, PTPN6, SDC1, DAP, SLC39A12, GPR37L1, FMOD, ACSBG2, CTNNB1, SLC38A11, OSBPL8, FBN2, DARS2, ORC1, TAF2, PPEF1, COL12A1, TNFRSF1A, CYB5R3, SYNC, MGLL, TAT, WDFY3, FAM168B, SEPTIN7, POLR2B, TNN, B3GLCT, PROS1, SUSD3, EFEMP1, HENMT1, JAM3, MMP13, PDIA6, MAP4K4, MIEF2, PLEKHO1, SETBP1, NPAS3, LRMDA, DSTN, ADAMTS19, COL6A2, BDH1, RAD54L, HIF1A, PRKAR1A, ADI1, RELT, IGDCC4, KANK3, LAMP2, STAG2, LCAT, SHISAL2A, SLC25A15, C1QTNF5, KIF13B, SERINC3, CPZ, CD36, SERPINA12, DNMT3B, EGFLAM, SPTBN5, SRF, FKBP9, PTPRG, CDC42BPA, ELAVL2, RUNX2, SERPINH1, PAPPA2, OGN, NCAM1, SH3BP2, RERG, TMEM150C, COL4A5, RTN4, OPRL1, ANO1, ROBO1, TIRAP, AQP1, HEG1, CAPRIN2, MME, SKA3, TDRD9, GTF2A1, ACER3, GLI2, SPON1, ITGA1, SNX22, THBS1, TMX3, GNAZ, CBLN4, SFRP4, OLFM3, HSF2BP, CRYM, ESRP1, FBXO5, SNCA, ARHGEF28, SUB1, HOXB3, TRIM37, TMED10, SPTLC3, GRAMD2A, NELL2, ESRP2, CHST13, TOR1AIP1, FN1, PRODH, TBX3, TMEM169, ESRRB, COL6A3, DDOST, EIF4G2, FOXO3, NEK6, NR5A2, MDFI, RCN1, TDRD5, SH3BGRL, AREG, LIMS2, ADGRA2, ADSS1, DYSF, SALL4, KDELR2, SNPH, OMA1, FST, ANGPTL4, CCDC77, COL17A1, SEC23A, ZYX, ADAMTS9, CCDC175, DUSP14, MYO1B, KIF2C, PAPSS2, IPO7, MCL1, NUP58, IL1R1, RASL11A, CFAP96, WIPF1, HMGCR, FAT3, IQCH, FAM120A, KIF4A, SYNPR, WBP1L, PRRX2, CFL2, TNFRSF11A, SEPTIN11, CDS1, FGG, PDZK1IP1, KIF6, RUNX1T1, SBNO2, GRHL1, ARG2, SPEN, VCAN, SLC40A1, CAPZA2, IRF2, EML4, ADAMTS2, COL4A6, P3H2, ACTN1, PKP1, FRZB, DNAAF6, MMP2, PNRC1, CD247, FCHSD2, CD83, NET1, TTC39A, IFNGR2, FA2H, RGL1, VIPR2, ELAVL4, TPH2, PIP4P2, WDR25, ADAM12
Column: Table_1.XLS-Supplementary_Table_S10-Unnamed_1
Caption: of the sRNA reads were retained in each of the data sets (Supplementary Table **S1**)  Click here for additional data file

Paper: PMC6206165
